Source: Rummagene, which extracts columns of genes from supplementary tables. Genes are given as human symbols even where the study used another organism, and not in the table's order.

Genes (10): CPM PGAM1 EIF6 PABPC1 LIFR CCNB2 RNF121 BANP ABCB10 PKD2
Column: 11658_2024_Article_571.nxml-Table_1-Host_gene

Paper: PMC11046940
